Source: Rummagene, which extracts columns of genes from supplementary tables. Genes are given as human symbols even where the study used another organism, and not in the table's order.

Genes (5): CCL7, CCL2, CCL5, CD274, CCL20
Column: fcell-09-658757.nxml--Gene
Caption: Nos2PD-L1Cxcl9Cxcl10CCL2CCL5CCL7CCL20β-actin

Paper: PMC8055950
